Source: Rummagene, which extracts columns of genes from supplementary tables. Genes are given as human symbols even where the study used another organism, and not in the table's order.

Genes (38): CABP2, CABP7, CALN1, CAPSL, CRNN, EFCAB3, FLG, FLG2, GUCA1A, HRNR, KCNIP4, MICU3, MYL5, OCM, PVALB, RPTN, S100A1, S100A10, S100A11, S100A12, S100A13, S100A14, S100A16, S100A2, S100A3, S100A4, S100A5, S100A6, S100A7, S100A8, S100A9, S100B, S100G, S100P, S100Z, SNTN, TCHH, TCHHL1
Column: medi-99-e22777-s001.xlsx-GeneMANIA-Organism_H_sapiens
Caption: Supplemental Digital Content

Genes (38): CABP2, CABP7, CALN1, CAPSL, CRNN, EFCAB3, FLG, FLG2, HRNR, KCNIP4, MICU3, MYL5, OCM, PVALB, RPTN, S100A1, S100A10, S100A11, S100A12, S100A13, S100A14, S100A16, S100A2, S100A3, S100A4, S100A5, S100A6, S100A7, S100A7A, S100A8, S100A9, S100B, S100G, S100P, S100Z, SNTN, TCHH, TCHHL1
Column: medi-99-e22777-s001.xlsx-GeneMANIA-Unnamed_1
Caption: Supplemental Digital Content

Genes (20): S100A1, S100A10, S100A11, S100A12, S100A13, S100A14, S100A16, S100A2, S100A3, S100A4, S100A5, S100A6, S100A7, S100A7A, S100A8, S100A9, S100B, S100G, S100P, S100Z
Column: medi-99-e22777.nxml--S100_family
Caption: examined the relationship between S100 family member expression and treatment in OC patients (Table **5**)  Correlation of S100 gene expression level with overall survival in ovarian cancer patients with different treatmentS100A1S100A2S100A3S100A4S100A5S100A6S100A7S100A7AS100A8S100A9S100A10S100A11S100A12S100A13S100A14S100A16S100BS100GS100PS100Z

Paper: PMC7676574
